Source: Rummagene, which extracts columns of genes from supplementary tables. Genes are given as human symbols even where the study used another organism, and not in the table's order.

Genes (121): ACAA2 ACTR2 ACTR3 ALS2 AMDHD2 AP1B1 AP3B1 ARHGEF1 ARHGEF2 ARPC2 BCKDHA BOLA2 BORCS6 CAD CALML3 CALR CAPZA1 CAPZB CCAR2 CDC42BPA CDC42BPB CEP97 CLTC CNOT1 COXFA4 CRABP2 CRYAB CSNK2A1 CSTF1 CSTF3 CTNNA1 CYFIP1 DDI1 DLAT DLD DLST DNAJA3 DNAJC13 DNM2 DOCK7 DPYSL3 DUSP14 DYNC1H1 DYNLL1 EDC4 EHD1 EMILIN1 EML4 EPRS1 FABP4 FABP5 FAM120A FARSB FERMT2 FKBP15 FTH1 G3BP1 G6PD GABARAPL2 GANAB GAS1 GIT1 GNPDA1 GOT2 IARS2 IGF2R ILF2 ISOC1 KCTD2 KCTD3 KIF5B KIF5C LAP3 LGALS3 LGALS3BP LPIN1 LRRC15 LYG1 MAP4 MIF MTOR MYH9 NCKAP1 NEDD4 NT5DC2 OSBPL3 PARP1 PDHA1 PGAM5 PI4K2A PLOD3 POF1B PRDX1 PSMC6 PSMD11 PUF60 PURA PYCR2 RAB11FIP1 RNH1 RPIA RTCB RTL1 SELENBP1 SF3B1 SHKBP1 SLIRP SQSTM1 STIM1 STRN SVIL TES TFG UACA UBR4 UPF1 VSIG8 WASHC2A WASHC4 WASHC5 WASL
Column: supp_E13-02-0088v1_mc-E13-02-0088-s02.xlsx-Sheet1-Gene_Name
Caption: Supplemental Materials

Paper: PMC3708732
